Source: Rummagene, which extracts columns of genes from supplementary tables. Genes are given as human symbols even where the study used another organism, and not in the table's order.

Genes (11): CXCR5, PDZD2, ALDOC, TIMP1, LST1, HUNK, JAML, NRP1, SRGAP3, RETREG1, LAIR2
Column: EJI-55-e202451150-s001.pdf-1-Organ

Genes (16): SERPINF1, IGFBP7, CPXM1, DEDD2, ASB2, ZNF488, PRMT6, WDPCP, FGR, DHX38, SELPLG, EMP3, SLC2A3, PRMT9, ABCB8, PYHIN1
Column: EJI-55-e202451150-s001.pdf-7-EOLA1

Genes (14): ICAM1, ELOA, CTSW, TNFRSF1B, ING4, AFAP1L1, SDF4, CFH, CLU, CDCA4, PFKP, C3orf52, LRRN3, TNFSF14
Column: EJI-55-e202451150-s001.pdf-7-NCF4

Genes (9): PTPN6, KHDRBS2, DDIT4, HPN, COG1, TTN, SCN1B, PPP1R9A, GTF3C5
Column: EJI-55-e202451150-s001.pdf-9-DDX23

Genes (7): SRRT, ZNF430, BRD2, SMC1A, HROB, NLRP3, DNMBP
Column: EJI-55-e202451150-s001.pdf-9-Unnamed_0

Genes (34): BCAS3, FHL3, TTN, GTF3C5, LETMD1, DUSP1, TOB1, CCL20, AGT, ABCA7, DDIT4, S100A13, FAM3A, KLF2, HMG20A, TXNIP, CHAD, METTL3, HPN, RALGAPA2, PECAM1, IL7R, RGS14, INPP4B, COG1, PEG10, SERPINA11, PCDH9, KHDRBS2, SCN1B, CXCL2, PTPN6, H2BC21, PPP1R9A
Column: EJI-55-e202451150-s001.pdf-10-DDX23

Genes (27): SLAMF1, BCOR, SDC4, SRRT, GRPEL1, RANBP1, S1PR1, BRD2, HROB, FAS, PAF1, HAT1, NFKBID, NLRP3, SMC1A, POR, STX11, SEC23B, PDGFA, AGO2, FAM120A, EGR2, ZNF430, CA6, DNMBP, DUSP14, SLC61A1
Column: EJI-55-e202451150-s001.pdf-10-Unnamed_0

Genes (13): ELOA, LMNA, LGALS1, SYNGR1, METRNL, THBS1, GIMAP4, SUSD3, KIR2DL1, RASSF4, KIR3DL2, SIRPG, H2BC8
Column: EJI-55-e202451150-s001.pdf-11-Unnamed_0

Genes (5): CTC1, DLG5, KLRF1, RNFT2, E4F1
Column: EJI-55-e202451150-s001.pdf-12-CD1

Genes (6): IL17RE, RARG, CD38, SIRPG, IL7R, SLAMF1
Column: EJI-55-e202451150-s001.pdf-13-Membrane

Genes (6): FAM3A, CCL20, IL32, XCL1, APOL1, TNFSF14
Column: EJI-55-e202451150-s001.pdf-13-Secreted

Genes (6): ZNF488, ZNF331, ATF3, BATF, E2F1, BCOR
Column: EJI-55-e202451150-s001.pdf-13-Transcription

Genes (9): CEACAM1, LRRN3, CD69, PCDH9, EGR2, SDC4, TNFRSF1B, SCN1B, PECAM1
Column: EJI-55-e202451150-s001.pdf-13-Other

Genes (7): CTSL, BCAS3, LYST, GIMAP4, STX11, BIRC3, PTPN6
Column: EJI-55-e202451150-s001.pdf-13-Other_1

Genes (6): FGFBP2, THBS1, CSF1, GZMB, GZMK, CCL25
Column: EJI-55-e202451150-s001.pdf-14-Secreted

Genes (6): PPM1L, RIPK2, CYBA, RGS9, LIPA, RHBDF2
Column: EJI-55-e202451150-s001.pdf-14-Other_1

Genes (5): SIRPG, KLRC2, KLRF1, SLAMF7, CD52
Column: EJI-55-e202451150-s001.pdf-15-Membrane

Genes (6): IL1RN, THBS1, WNT11, APOA2, LTA, PLAU
Column: EJI-55-e202451150-s001.pdf-15-Secreted

Genes (8): GBP5, DHRS3, DENND10, CHID1, TESC, VIM, WDR3, N4BP1
Column: EJI-55-e202451150-s001.pdf-15-Other_1

Genes (57): AIFM2, ITGA1, SUSD3, SDK2, ZNF683, RGCC, SYNGR1, GSTA4, PALLD, GIMAP4, DOCK5, PLK2, ARHGAP19, RNFT2, KIR2DL1, DHRS3, EPAS1, PHF1, DUSP4, PLAU, RNF130, DLG5, ITM2C, MLX, GBP5, G6PD, GRN, CD82, LMNA, PTAFR, RASGEF1B, SOX4, KLRC2, SIGLEC9, AMPD2, STARD9, APOA2, ARL4A, PXMP4, IL1RN, RAB3GAP1, AREG, PLEKHF1, CRY2, TMEM200A, CTC1, TCF3, IL10, SCUBE1, SLC25A51, TESC, TIAM1, JAG1, RBPJ, IL12RB1, C19orf12, RFK
Column: EJI-55-e202451150-s002.pdf-0-Genes

Genes (15): SLC5A6, ADAM12, USP2, KLHL6, ENTPD5, AFDN, CD9, CYB561D2, YPEL5, TGFA, LNX1, GCNT1, GPR183, ARHGEF39, CNTROB
Column: EJI-55-e202451150-s002.pdf-1-CSPP1

Genes (35): SUSD3, TMEM50B, TRMT1, RNFT2, DLG5, ISYNA1, WNT11, SMIM24, IL12RB1, ITM2C, OPTN, HAVCR2, TASP1, ULBP2, RFLNB, CYTL1, RASGRP2, KIR3DL2, KLRF1, ZNF71, HGS, UBE2Q1, TESC, CCL4, LMBR1L, CTC1, ZNF93, EPAS1, MTSS1, E4F1, FLNA, BRPF1, ITGA1, KLRC2, CCL4L2
Column: EJI-55-e202451150-s002.pdf-2-Genes

Genes (6): KIR2DL1, APOA2, RASGEF1B, CCR7, JAG1, WNT11
Column: EJI-55-e202451150-s002.pdf-3-Genes

Genes (54): DUSP4, ATP2B1, MAGED2, AIFM2, CCAR2, HSPB1, ARIH1, H2BC8, TBCCD1, LMNA, IL17C, GRK6, E4F1, UBE2F, DNAJB4, BRPF1, EPHA4, ITM2C, APC, CXCL3, NSDHL, ZNF683, ZNF45, TCF3, CLIC3, NT5DC3, MAP2K3, RGS16, RBPJ, MCEMP1, CD83, METRNL, SATB1, KIR3DL2, KRT23, KIR2DS4, SCUBE1, PRNP, PSMC3IP, UCK1, CYTL1, ZNF93, NFE2L2, CD82, LTA, KIR2DL3, TASP1, STIP1, SIRPG, SALL4, PLAU, CHI3L2, N4BP1, COQ9
Column: EJI-55-e202451150-s002.pdf-4-MRPL49

Genes (61): DDX31, P2RX5, STX4, TNF, NCOA5, PLCB2, TPK1, DENND10, ULBP2, LMBR1L, LZTFL1, PHF8, CCNJL, ELAC2, HAVCR2, TTLL4, PLK3, DCP1B, ANGEL1, NUDT16, THEM6, EHMT2, ZNF683, ZNF346, ABCD4, ATP6V0E2, ZNF93, MSMO1, S100A4, TCEANC2, ELK3, CYB561D2, ADGRG5, ESD, MYO19, SIGLEC9, RMND5B, RUBCN, PFKM, AFF3, NEU1, E2F2, IFT122, TNFRSF25, LAT2, DUSP5, CCL4L2, G6PD, ZNF136, H2BC8, KLHL27, ADAR, ASB7, SCUBE1, RPAP1, DFFB, TGDS, CD27, ITM2C, WDHD1, NCKIPSD
Column: EJI-55-e202451150-s002.pdf-6-CRACR2A

Genes (36): LPGAT1, MTSS1, TMPRSS3, PTAFR, JPT2, PTPRK, DUSP22, MEIS1, ABCG1, PCTP, RCBTB2, RIPK3, PPP1R8, UBE2T, NIBAN1, HILPDA, IDS, HDAC7, QNG1, CDK5RAP2, EPAS1, ARHGAP19, SNX20, ADAM12, ZNF518B, B9D2, HACL2, ZBP1, CENPL, ING1, NR1H2, VPS13D, TMEM131, MEI1, ATXN7L3B, BEX3
Column: EJI-55-e202451150-s002.pdf-7-IRF4

Genes (22): DUSP4, H2BC8, RASGEF1B, CYTL1, DUSP5, IKZF3, CD82, LMNA, EPAS1, PLAU, ITM2C, TCEANC2, E2F2, RGS16, TMEM200A, IKZF2, KIR2DL1, RIPK3, CCR7, APOA2, ZNF93, LTA
Column: EJI-55-e202451150-s002.pdf-8-Genes

Genes (58): DNAJC3, SORL1, CD52, ZNF45, NCKIPSD, UHRF2, METRNL, ACTRT3, SH3TC1, RASSF4, SKIL, NIBAN1, TSC22D1, LGALS1, HLA-DRB1, SNRNP40, GIMAP7, EARS2, MSMO1, ATP2B1, SGK1, GNA15, RUBCN, CD44, SIRPG, DDX31, ZNF518B, CEP128, CAST, IL10, SLAMF7, PPP1R8, CD9, LDLRAD4, SYNGR1, VIM, PRNP, RNF130, AIFM2, GIMAP4, NUDT16, NEIL3, WDR3, RGCC, MYADM, MLX, INTS6, HDAC7, N4BP1, MAPKAPK5, KIF20A, CTC1, IL1RN, PLP2, THEM6, PLCB2, CENPL, GIMAP2
Column: EJI-55-e202451150-s002.pdf-9-YPEL5

Genes (60): SLC11A2, DENND10, ABCD4, ETF1, CCNJL, RPAP1, DFFB, ZC3H14, SFXN4, GCC1, MAFF, STARD9, SLC20A1, STX4, PIGC, ARAP2, ING1, SLA2, KLF10, KIR3DL2, VWA5A, SCD, FTH1, ADAR, RAD54L, GTSE1, ESD, PFKM, DXO, TESC, DARS2, TPX2, KIF22, ABLIM1, TNFRSF11A, TCF3, WDHD1, FBXO21, TGDS, RNMT, ODR4, MAPKAPK3, NUFIP1, H2BC11, GIGYF1, MYO19, THBS1, PSKH1, HSPB1, EPM2AIP1, GFM1, WNT11, DNTTIP1, GPR18, H2BC9, SALL4, CAD, SLC1A5, UBE2T, R3HCC1L
Column: EJI-55-e202451150-s002.pdf-10-MCEMP1

Genes (60): RANGAP1, POP4, ZNF346, ATP9B, AREG, NOC3L, WIPI1, COG5, FAM177A1, BLVRB, WWP1, AGO2, BTG3, H4C9, TRMT2B, HAPLN3, KLRC2, PDE12, RFK, ECE1, PRDM2, ABHD4, SIMC1, RELL1, ATAD2, PTPN9, FANCG, MAP2K3, ARL4A, CACNA2D4, GPR183, MKI67, TMPO, ZBTB38, ST3GAL1, CHI3L2, INSR, PTPRA, IL17C, KDM5B, SACK1D, CTNNB1, H2AC25, UCK1, ENTPD1, RAB3GAP1, HEATR1, TENT4A, CD83, ASF1B, G6PC3, MOAP1, IFT57, FOXK1, CAPG, TULP3, RCBTB2, MRPL17, FXYD5, PRRC2A
Column: EJI-55-e202451150-s002.pdf-11-P2RY8

Genes (45): LTB, GRINA, SGPL1, MOSPD1, CDC45, TAF8, NR4A3, RRBP1, H2AC6, PCID2, FOXM1, WDR91, KIF15, WARS2, CCNA2, HSP90AA1, TUBG1, SVIL, CHSY1, EHD4, NIPSNAP3A, CNTROB, JOSD1, GSTA4, PDE6B, LEO1, FANCM, CDKN1A, ATP6V0E2, GMPPB, HSPH1, NADK, MXRA7, PPP1R21, COQ9, DUSP22, CCNB1, P2RX5, SAMSN1, ERO1B, BCOR, RORC, CLPX, GIMAP1, BUB1
Column: EJI-55-e202451150-s002.pdf-12-TFIP11

Genes (14): PFKM, ANGEL1, E4F1, DFFB, E2F2, CTC1, KLHL27, DLG5, ZNF518B, RIPK3, RTL10, UHRF2, CD9, DUSP5
Column: EJI-55-e202451150-s002.pdf-13-Genes

Genes (42): ELK3, MAML2, OTULIN, RANGAP1, NCOA5, PCED1B, TASP1, MRPL43, TMEM200A, PPP1R8, ITGA1, ADPRS, DCUN1D2, PNKD, CHID1, SGSH, UBE2Q1, CNOT10, PRDX4, TCEANC2, CRY2, PIK3R6, NSDHL, CLPX, RFLNB, SEC22C, CEP128, HLA-DRB1, FGGY, BRPF1, ADAR, ANKRD49, HECA, BTN3A3, DPP3, LMNA, P2RX5, IKZF2, DDX31, CRYZL1, PLCB2, PSKH1
Column: EJI-55-e202451150-s002.pdf-14-THEM6

Genes (38): H2BC8, TDRKH, IFNG, YWHAH, CREB3L4, SLC38A7, CCNB2, IMPDH1, CCNB1, PPM1L, DDHD1, CDCA3, KIR2DL3, GPR132, CDC20, YES1, H2BC11, CXCL3, UBR1, NOL6, KPNA2, CAPG, KIR3DL1, TSPYL2, MYRF, FLOT1, TASP1, APBA2, RASA3, AKR1C3, PLK1, MELK, CCNA2, TMBIM1, UBE2C, KIR2DL1, EGR1, SYT11
Column: EJI-55-e202451150-s002.pdf-15-Genes

Genes (7): PAN2, BOP1, TASP1, KIR2DS4, CDCA3, CAPG, CSF2
Column: EJI-55-e202451150-s002.pdf-16-Genes

Genes (8): GIMAP6, KIR3DL1, CD27, H2BC8, SIRPG, KIR2DL1, KIR2DS4, GSTP1
Column: EJI-55-e202451150-s002.pdf-17-Genes

Genes (31): NEB, CXCR6, DNAJB4, YWHAH, AGO2, SYT11, H2BC11, CSF1, PDE6G, ARRDC2, LPAR6, PPM1L, TIGIT, RRBP1, TADA1, APBA2, H3C10, YES1, MAML1, UBR1, GNPTG, GZMK, PHF21A, EGR1, GZMB, SMARCAD1, TRMU, GPR132, KIR2DL3, YKT6, SLC12A6
Column: EJI-55-e202451150-s002.pdf-18-METRNL

Genes (25): CDCA7, CAPG, NOL6, CHID1, IRAK1, CSF1, CREB3L4, FIRRM, KIFC1, ADCK5, SIRPG, PCK2, USF3, UBE2C, ACOT7, BOP1, LIMK2, KIR2DS4, GPA33, THBS1, KNSTRN, DIP2B, HSD17B7, CDC20, FRMD4B
Column: EJI-55-e202451150-s002.pdf-19-Genes

Genes (8): ERCC6L2, CYSTM1, LSS, ENPP4, INTS3, IL33R, HJURP, PML
Column: EJI-55-e202451150-s002.pdf-20-GRAMD1A

Genes (49): FIRRM, H2BC11, CXCR6, CDCA3, ACOT7, PLIN2, H2BC8, GZMB, UBR1, UBE2C, METRNL, HSD17B7, ID3, HSH2D, SMARCAD1, CCNA2, MELK, KIR2DL1, ZNF683, CSF1, IBA57, GART, TMBIM1, UTP25, STARD3NL, CCNB2, CCNB1, SIRPG, PAICS, KNSTRN, H3C10, KIR2DL3, CDCA7, IL12RB1, QRICH1, SYNGR1, CD27, KIR3DL1, INTS13, CDC20, CXCL3, ZWINT, KPNA2, RHBDF2, KIR2DS4, RIPK2, NLRP1, KIFC1, ACTR1B
Column: EJI-55-e202451150-s002.pdf-21-Genes

Genes (59): GPN3, S1PR1, NEB, CIT, GCLM, CYBA, CXorf38, CD28, THBS1, IFNG, PTGES3, PLK1, SLC5A3, VPS51, SLC25A17, SMC2, ATP6V1C1, ZBED4, SLC43A1, P2RY8, CALCOCO1, GZMK, LAIR2, CHID1, MVP, CDKN2B, B9D2, DCAF12, KIR2DL4, MON1B, COLGALT1, FSAF1, NEK8, FGFBP2, CDK4, ACSF2, AKR1C3, CENPW, AGO4, RASSF4, KDM3A, ZFC3H1, RGS9, ADCY7, PTTG1, TNFRSF25, CRELD2, DPY30, RRBP1, SERPINH1, PSRC1, DNAJB4, PHF8, HMMR, HJURP, CKS1B, TLE5, SLC30A5, RNF166
Column: EJI-55-e202451150-s002.pdf-22-CCL25

Genes (61): HS3ST3B1, TROAP, IL33R, ATF6B, GRAMD1A, IKZF5, RNH1, PEX11B, INPP5K, SLC38A7, IL21R, PSMB5, IRAK1, PTGER2, MGAT5, SYTL1, IDS, AGBL5, AP3B1, GTF3C1, ARID5A, LDLRAP1, CCDC6, OXLD1, CCDC90B, H2BC21, PNP, KNL1, SESN1, PPIL1, SPC25, FBXO22, USP37, COA3, ATXN7L1, GPR132, YJU2, HEXIM1, CACYBP, ARRDC2, P4HTM, EMG1, CKS2, GCC1, PDE6G, ARFIP1, HSPB1, PHF21A, CAPN2, SPON2, ZNF383, KDM2B, ZFAND2B, CCDC127, BOLA1, ERCC6L2, EMC10, GTSE1, ZDHHC16, FANCI, CAST
Column: EJI-55-e202451150-s002.pdf-23-ZNF766

Genes (63): NAAA, KIF15, SDF4, TTC7A, CHI3L2, UBE2T, NFATC2, DYNC2I2, CHEK2, TUBA1C, SPTSSB, CENPM, RGS1, PGRMC1, STIP1, PRR3, ATXN2, ISCA2, ABCB8, ZNF827, TNKS2, ZNF75A, ATP2B1, FAM76B, AHNAK, SERPINB9, CISD1, TSC22D2, ZNF845, PNPLA8, POLR3H, TMED5, WNT11, AXIN1, SLC4A10, YKT6, PGM1, HMGB3, AGO2, TPX2, IMMP1L, FAM50B, RTN4, NLRP2, SEC24D, CTDSP1, ARSA, RAD51, UBQLN2, INO80D, MRPS14, BRPF1, SLC12A7, NPRL3, NCAPD2, RUVBL2, SNX10, FAM193B, TIMP1, FANCL, KIR3DL2, VPS26B, ATG2A
Column: EJI-55-e202451150-s002.pdf-24-NUP43

Genes (14): NUP37, DIP2B, MANBAL, RNF38, PPP4R1, SLC67A1, GPAA1, PIK3R4, ATG16L1, TANGO2, NLE1, NEK2, VPS18, TADA1
Column: EJI-55-e202451150-s002.pdf-25-RGS14

Genes (40): ZBTB40, UBE2C, CSPP1, MELK, CDCA7, ASH2L, MED12, CIAO3, GPA33, CDC20, LIPA, URB1, CCNB2, ACOT7, ARL5B, GTSE1, KDM2B, HMMR, MAN1B1, RC3H2, ZBTB39, ZSCAN26, PAN2, ZNF576, USP37, KNL1, KNSTRN, IRAK1, CREB3L4, KIFC1, DIP2B, WDSUB1, B9D2, HCCS, ZBTB20, SCARB2, CDCA3, TSC2, PDPR, TROAP
Column: EJI-55-e202451150-s002.pdf-26-Genes

Genes (60): ABCB1, ALOX5AP, PLAT, TSPO, KRT2, BANK1, CHST9, CTSL, GSTP1, CA6, FAM3A, PI16, EMP2, GFPT1, SH3GL2, BIN1, G0S2, SERPINA11, ARMCX5, TMEM38A, PLK2, DHCR7, SAFB, CYP26A1, BLVRA, ZNF766, KIF16B, CFH, ING4, CEACAM1, SRPX, APOL1, NCR2, RASGEF1B, GPATCH2L, LDLRAD4, REEP4, PIAS3, SMC1A, GNG13, SEC13, CDCA4, REV3L, DUSP4, NEIL3, DHRS3, SIRPG, PHGDH, THAP7, HPCAL1, ADAM19, CD38, PIEZO1, NCAPG2, TSPYL2, INSIG1, ADTRP, DNMBP, PEG10, ATP13A2
Column: EJI-55-e202451150-s002.pdf-27-Genes

Genes (21): PRMT6, TNFRSF1B, EXTL2, ING4, DHX16, SOCS2, SERPINF1, PPP2R5D, PFKP, CPXM1, SMOX, SH2D3C, SLC25A20, CFH, CA6, IMPDH1, TGM2, IL2RA, COG1, FGR, ENPP2
Column: EJI-55-e202451150-s002.pdf-29-Genes

Genes (35): RIPOR2, PTPN6, IL2RA, PLAT, SMOX, SAMSN1, WDPCP, FGR, CYP26A1, SHISA2, XCL1, PLK2, ALOX5AP, LDLRAD4, ADAM19, DDX23, CHAD, EMP3, PRMT6, NCR2, SRPX, ADTRP, DHRS3, TTN, ABCB8, PGGHG, BIN1, ZNF331, CTSL, LRRN3, SERPINF1, NCAPG2, ENPP2, DEDD2, COG1
Column: EJI-55-e202451150-s002.pdf-30-Genes

Genes (61): PIEZO1, SLC39A8, ACAA2, GTF2F1, KRT2, EIF5A2, TSPYL2, CREM, SRSF7, NCF4, TACC3, AMPD2, PEG10, VAMP5, DHCR7, C3orf52, PI16, TRAF4, PPP1R9A, TBXAS1, SAFB, CDK16, CTCF, CNEP1R1, GTF3C5, P4HA1, PECAM1, MYO1F, IRF7, ARMCX5, PGK1, CTHRC1, DDIT4, LYST, LDHA, LZTFL1, TNFRSF1B, TXNIP, PFKP, COTL1, KHDRBS2, ATP1B1, IGFBP7, CPXM1, HPRT1, BNIP3L, INSIG1, CDKN1A, SKIL, RORA, RNF146, DHX38, CASP3, ZNF488, SELPLG, SCN1B, UAP1, HPCAL1, TXN, ZIK1, NKIRAS1
Column: EJI-55-e202451150-s002.pdf-31-HPN

Genes (43): CEMIP2, FAM177A1, DOK2, CCL5, FBLN5, LGALS1, CCND3, PLSCR1, FLNA, GPX1, PDZK1, ABCA7, TSPAN4, EHD1, PRMT5, SDF4, OSBPL3, PYM1, PPA1, GPR35, ELF1, PITPNA, ELL2, DUSP4, CRK, ICOS, GLIPR2, SH3GL2, DYNLT3, ACAD9, PFKFB3, INPP4B, SEPTIN11, TEX10, IER2, PPP2R5D, B4GALNT1, CLEC11A, EHF, UTP15, LMAN2L, FAAH2, SYTL1
Column: EJI-55-e202451150-s002.pdf-32-CLIC3

Genes (16): IL2RA, DHRS3, FOS, BAMBI, CYP26A1, BCL6, ICAM1, GSTP1, SMOX, CXCR4, ENG, ARRDC3, RGS2, RGS1, CA6, SPRY1
Column: EJI-55-e202451150-s002.pdf-33-Genes

Genes (61): TNFSF13B, CTSW, DUSP1, FHL3, F13A1, LAIR1, SLC61A1, NKIRAS1, SDC4, ENPP2, ALDOC, ABHD15, RARG, NFKBID, CFH, CLU, ABCG1, GBP5, SLC1A5, SUSD3, LGALS1, STX11, E2F1, SNX30, NGF, S1PR1, RORC, TNFSF14, LMNA, HELB, CEP70, NCR2, TNFAIP3, BATF, JUNB, ID2, WHRN, GNG13, CBFA2T2, TMBIM1, FAS, CD69, AFAP1L1, ATF3, PLK2, PLAT, KLF10, CD2, CD38, ELOA, LRRC25, ADPRS, PRUNE1, EMP2, SDF4, KATNB1, CDCA4, EGR2, TP53INP1, TGM2, LIF
Column: EJI-55-e202451150-s002.pdf-34-ING4

Genes (63): PITRM1, CNPPD1, BAZ1A, LDB2, TNFRSF18, PEG10, CEACAM1, SEC31B, CYBRD1, NFKBIE, SOCS2, PIGQ, IMPDH1, HDDC2, NUP62, NINJ2, ZNF622, SESN1, IFRD2, CTDSP2, RAD51, COQ9, NFKB2, EIF3B, TGFBR1, PIAS3, PRKAB1, KLF2, DUSP6, ABCB1, CDC45, RBBP8, LDLRAD4, FEN1, F2R, PER2, ACAT2, DST, HAT1, DNAJC9, KRT81, AFG2A, RPAP1, CREB3L2, EDC3, HACL2, PDP1, ANKRD37, SOX4, CDIP1, B3GNT7, ZFP36, TMEM11, ANKRD49, EXOC3, H2BC21, PELO, EFHC1, PPP1R16B, RGS14, PDGFA, CXCL2, CCDC82
Column: EJI-55-e202451150-s002.pdf-35-SLAMF1

Genes (6): RNF122, B3GALNT1, P3H1, PDE4B, GMNN, HMG20A
Column: EJI-55-e202451150-s002.pdf-36-TBL3

Genes (52): LZTFL1, KLF2, PEG10, RORC, SRPX, ENG, HMG20A, NLRP3, SLAMF1, H2BC21, RGS2, IL2RA, LMNA, DUSP1, RANBP1, CYP26A1, FAM3A, LGALS1, IRF7, HPCAL1, SHISA2, SNX30, DHCR7, ARRDC3, SAMSN1, TRAF4, DNMBP, SMOX, ZIK1, CDKN1A, AGO2, RGS14, BAMBI, EGR2, BCOR, ICAM1, NFKBID, SUSD3, COQ9, PCDH9, TTN, INPP4B, ENPP2, BCL6, SRSF7, CA6, CHAD, LRRC25, SDC4, FHL3, CXCR4, TXNIP
Column: EJI-55-e202451150-s002.pdf-37-Genes

Genes (61): PER2, HROB, FAM120AOS, SEC23B, AGT, ACAT2, COG1, GFRA2, TOB1, DUSP14, DST, WDR3, SLC61A1, ANKRD13A, PDGFA, VWA5A, MGME1, GATA3, GIMAP4, RALGAPA2, LDB2, EOLA1, S100A6, KHDRBS2, POR, ZNF430, ELOA, LETMD1, S100A13, METTL3, SMC1A, CDC45, PELO, JUNB, NCAPG2, NEIL2, CCL20, DDX3Y, CTSW, HAT1, SPRY1, MAP2K3, DENND2D, TAGAP, ADAM19, CREB3L2, PTPN6, BCAS3, BRD2, BCAS2, SLC43A1, PAF1, TBXAS1, IL7R, SRRT, ABCA7, IL17RE, FOS, LIMS1, NGF, GRPEL1
Column: EJI-55-e202451150-s002.pdf-38-CXCL2

Genes (61): MAP7D3, RNF168, ATF3, RAE1, CBFA2T2, SLC38A2, SFXN3, S1PR1, PGAM1, TMEM38A, CRYBG1, VIM, TMEM101, P4HA1, LAIR1, RNF122, HMGA1, XPO5, CCND3, CRK, EIF4H, ADA, FLAD1, CSK, XCL1, RORA, TMEM168, MARF1, FAS, NCOA7, ATP13A2, GRWD1, ABCA1, ZFTRAF1, ADPRS, DUSP2, CHST9, MTMR1, SESN1, MAT2A, ZYX, PPP1R9A, GGH, EIF5, PARN, WWP2, PSMB5, CRY2, ERCC2, PLPP1, TNFRSF4, RBM6, INPP1, TSPYL2, PHF5A, RBM18, PUM1, STARD4, ALOX5AP, PECAM1, ANKRD46
Column: EJI-55-e202451150-s002.pdf-39-RFWD3

Genes (12): GNG2, ARHGEF39, SERTAD1, ZFP36, PDE9A, RBM41, PARVB, CHFR, SNX27, DENND4A, CAMK2G, H2BC8
Column: EJI-55-e202451150-s002.pdf-40-DIP2B

Genes (47): ADPRS, BAMBI, PYHIN1, RGS1, SDC4, ALOX5AP, CD2, LAIR1, EGR2, WDPCP, KATNB1, CTSW, EOLA1, PAF1, EMP3, NKIRAS1, PLK2, ABCG1, ZNF331, ICAM1, BIRC3, ENG, BCL6, RGS2, SERPINF1, CBFA2T2, SDF4, ELOA, C3orf52, FOS, ARRDC3, AMPD2, PRMT9, TMBIM1, ID2, SPRY1, NGF, ATF3, CYP26A1, DHRS3, TP53INP1, IL32, SLC61A1, SLC2A3, ASB2, SLC25A20, CXCR4
Column: EJI-55-e202451150-s002.pdf-41-Genes

Genes (46): KRT81, CDC42SE1, LDB2, EFCAB8, TNFSF14, AGT, PRMT6, ABCB8, ERCC2, DHX38, EHD4, KLHL24, SC5D, IL27RA, ZNF488, PPP1R15A, BIN1, TGFBI, F13A1, BATF, PLIN2, CPSF1, CD38, PLAAT4, TNFSF13B, PDGFA, CPXM1, AFG2A, SLC43A1, CNPPD1, NCR2, ABHD15, CCNH, E2F1, KLF10, SNX30, LPIN1, TNF, RARG, ANXA1, SAP130, DEDD2, LMNA, ANKRD37, TRPV2, ITM2C
Column: EJI-55-e202451150-s002.pdf-42-PLAT

Paper: PMC11830385
